Paper: PMC2813708
Gene lists read by software from the paper's tables and supplementary files (Rummagene). Names were converted to human gene symbols, whatever the organism studied; row order is not kept.

Column: v1.xml-Table_1-Cytokine
Genes (5): IL13, IL17A, IL2, IL4, IL5
